Source: Rummagene, which extracts columns of genes from supplementary tables. Genes are given as human symbols even where the study used another organism, and not in the table's order.

Genes (37): ANKRA2, ARV1, ATXN7L3, AK6, ARHGAP5, ATF7IP, ACTR3C, BAG4, ARHGDIB, ARHGEF12, ACAP2, ANXA11, AHR, ANGPT1, ARPC1B, ABHD18, ALG10, APOOL, ARFGEF1, ATP6V0A2, ACER2, ALCAM, AP2B1, ACADSB, ATF4, ARF1, AP2M1, ARID1A, AFF4, ARL1, AP1B1, ATG2B, ARHGAP10, ATXN7, ABHD17A, ABHD17B, BAG2
Column: 41467_2024_50994_MOESM1_ESM.pdf-9-AASDHPPT

Genes (32): DDX3Y, EDEM3, EIF2AK1, ERCC1, FAM76B, ELAC1, FBXL13, ENTREP3, DTWD1, EMCN, EMC2, FTL, DDX6, EVL, ELF1, FAM229A, ENTHD1, FNBP1, DYRK4, ELF2, FAR1, F11R, FOXN2, EEF1AKMT2, DIS3L2, DNAJB2, DISP1, FRG1, DCUN1D4, FAM13A, DENND4A, ENY2
Column: 41467_2024_50994_MOESM1_ESM.pdf-9-DCTN6

Genes (32): MORC3, LCORL, KLHL9, KIF3C, MGST2, KIAA0586, MBNL2, MORF4L2, TMT1A, LACTB2, MFAP3, KLHDC8B, MLLT11, LYSMD3, LYST, MRPL15, KIF3A, MCEMP1, LSM14B, MED16, MAP1A, MICA, LAMC1, ELAPOR2, MAPKAPK2, MINDY1, KLF10, MECP2, KLHDC1, LMBRD2, MTREX, KRIT1
Column: 41467_2024_50994_MOESM1_ESM.pdf-9-KHK

Genes (37): RB1, RNF24, RAB1A, RAB2B, RBM7, SGO2, RASA1, SEC14L2, SEC22A, RIOK2, RTN1, SEM1, SLC3A2, RPL41, SCAMP1, SCFD1, RAD51AP1, SLC35B3, RP9, SFXN5, SLC25A24, RRP15, RAB3GAP2, RNF138, RB1CC1, SFT2D1, RGCC, SGTB, RHOC, SLFN14, SH3BP4, RIC8A, RBM12B, SAR1B, RPTOR, RCHY1, SLC22A17
Column: 41467_2024_50994_MOESM1_ESM.pdf-9-RAB13

Genes (33): ZNF804A, VRK1, WWC3, ZNF33A, XIAP, WDR1, WDR47, BLTP3A, ZBTB1, UTRN, ZNF347, UBE4B, ZBTB11, VPS13C, USP39, ZNF134, UBE3B, ZHX1-C8orf76, VPS45, ZNF706, UFM1, XRN1, ZNF44, ZNF517, ZNF451, WDR13, VKORC1, ZBTB4, UXS1, ZFR, USP15, VNN1, WASF1
Column: 41467_2024_50994_MOESM1_ESM.pdf-9-UBE2Z

Genes (40): PTGDR, BIRC3, CAPN1, C1orf198, C10orf88, C17orf58, BLZF1, CCDC88C, C21orf91, RLIG1, SAMTOR, BSCL2, C20orf96, BSDC1, CDC37, CCL18, ILRUN, CNOT7, CEP170, C3orf38, CCDC82, CLK1, C2orf68, CKAP2L, CCNY, CEP120, BAP1, CD69, CA7, CCDC9B, RIMOC1, CDYL2, BCR, CAVIN4, CCDC25, CAPN2, BTG3, CIZ1, CALCOCO1, CDKN2AIP
Column: 41467_2024_50994_MOESM1_ESM.pdf-10-BANK1

Genes (35): HINFP, IDE, GADD45G, GSPT1, GABRD, HIBCH, GALM, GABPB1, H3-5, IER3IP1, HSPA2, FUNDC2, GTPBP8, FURIN, GINM1, G6PD, IL7, GLRX3, GSN, GPX7, HLA-G, GRK4, IGF2BP2, GNAI3, HEMGN, GPAT4, HAUS1, H3C3, GPATCH2, GIPC3, GUSB, IFT74, IFT57, H3-3B, GPBP1
Column: 41467_2024_50994_MOESM1_ESM.pdf-10-FTLP3

Genes (39): NMD3, NR1D2, NPAT, NFE2L2, PIGS, PIAS1, P2RY10, PHF3, P2RX1, PAIP1, PDS5B, NCKIPSD, NUTF2, ORAI2, NOMO2, OGFRL1, PACSIN2, PEX3, PIK3R1, PHF6, PI4KA, OSBPL3, PCSK6, PAQR7, NMI, PI4K2B, MYO18B, NCBP2, ORC5, PAFAH1B1, MYLK, PGAM1, NSUN6, PGD, PAPPA, NAP1L4, NDUFB5, NINJ1, NCBP1
Column: 41467_2024_50994_MOESM1_ESM.pdf-10-MYL6

Genes (39): TADA1, SUGT1, SPSB4, ST3GAL1, THNSL1, STIM1, TANK, TIPRL, SMIM15, TBC1D22A, SMARCAD1, STIMATE, SNRPN, SPARC, TAX1BP3, SMIM10L1, STAM2, SMU1, THUMPD2, TBC1D13, SMAD5, TCEANC, SMIM3, SPC25, SPRY1, SMPD1, TBC1D20, TGDS, TAX1BP1, SVIL, TEX30, SMC2, STK40, SPOCD1, SMC6, TFAM, TAF12, TCAIM, SPIN4
Column: 41467_2024_50994_MOESM1_ESM.pdf-10-SLU7

Genes (15): CUL1, COQ5, DAG1, COPS2, CRLF3, CUX1, COLEC12, CXXC4, CROT, DCAF16, COCH, CREB1, COQ10B, CRYBA4, CTSA
Column: 41467_2024_50994_MOESM1_ESM.pdf-11-COBLL1

Genes (15): JTB, IMPA2, KHDRBS2, IMPACT, ITGB5, KBTBD2, IQUB, IPCEF1, INSIG2, KDM3A, ING4, KANSL1L, JRKL, IQCB1, KCTD2
Column: 41467_2024_50994_MOESM1_ESM.pdf-11-IMPA1

Genes (13): PLCH1, PRKCA, PTBP3, PSMD10, PPIL4, POT1, PLIN3, POMGNT2, PRMT3, PPP1R2, PPHLN1, PLA2G4C, PPIL3
Column: 41467_2024_50994_MOESM1_ESM.pdf-11-PIP5K1B

Genes (12): TRAPPC5, TRMT1L, TMEM11, TMEM106B, TSPAN13, TNFAIP8, TOMM70, TOMM40L, TTI2, U2SURP, TPST2, TMEM164
Column: 41467_2024_50994_MOESM1_ESM.pdf-11-TMCO3

Paper: PMC11336089
